Paper: PMC12326191
Source: Rummagene, which extracts columns of genes from supplementary tables. Genes are given as human symbols even where the study used another organism, and not in the table's order.

Column: JEV2-14-e70129-s001.docx-0-Unnamed_2; JEV2-14-e70129-s011.docx-0-Unnamed_2; JEV2-14-e70129-s012.docx-0-Unnamed_2; JEV2-14-e70129-s003.docx-0-Unnamed_2; JEV2-14-e70129-s005.docx-0-Unnamed_2; and 2 more
Genes (5): CD274, CD81, GLIPR1, LBR, SFTPA1
